Paper: PMC8496153
Source: Rummagene, which extracts columns of genes from supplementary tables. Genes are given as human symbols even where the study used another organism, and not in the table's order.

Column: 13059_2021_2504_MOESM7_ESM.xlsx-S6-Gene_Symbol
Caption: 3 standard deviations with respect to negative control samples (the “Methods” section, Additional file **7**)  Additional file 7: Table S6. Results of in vitro experiments
Genes (29): ANAPC7, AP2M1, AP2S1, C4A, CCT4, CDC26, DCTN1, DLG3, DLG4, DYNC1I2, DYNC1LI1, DYNC1LI2, KLHL3, NUP133, PNPLA2, POLR2E, POLR2L, PPIE, PPP1CC, PPP2CB, PRKCE, PSMC3, RFC5, SEC13, SF3A2, SH3KBP1, SYNJ1, TYROBP, VAPA

Column: 13059_2021_2504_MOESM8_ESM.xlsx-S7-Gene
Caption: the list of publications associated with functionally validated UMGs is provided in Additional file **8**  Additional file 8: Table S7. References of functionally validated genes in Table S5
Genes (210): ACTL6A, AGT, AKT1, ANAPC4, AP2B1, AP2M1, ASH2L, AURKA, BARD1, BECN1, BIRC5, BMP2, BMP4, BTRC, C1GALT1C1, CASP3, CASP8, CCNA1, CCNA2, CCNB1, CCNB2, CCND1, CDC16, CDC23, CDC27, CDH2, CDK1, CDK2, CDK4, CEP43, CETN2, CFP, COL1A1, COL1A2, COL4A1, COL4A2, COPA, CPSF2, CPSF3, CPSF4, CREB1, CSNK1E, CSTF3, CTBP1, CTNNA1, CTNNB1, CUL2, CUL3, CUL5, CXCR4, CYP3A4, DCN, DHX15, DLG1, DSN1, DYNC1H1, EDN1, EED, EGFR, EIF4E, EIF4G1, EXO1, EZH2, FEN1, FGF2, FGG, FKBP1A, FZR1, GAPDH, GDI1, GOT1, GRB2, GTPBP4, HDAC1, HDAC2, HGF, HIF1A, HSPA2, HSPA4, HSPA5, HSPA8, IKBKB, ILK, IRF3, IRF4, IRF7, ITGA1, ITGA2, ITGA4, ITGA5, ITGAM, ITGAX, ITGB1, ITGB3, ITGB5, JAK2, JAK3, JUP, KAT2B, KEAP1, KIF15, KIF20A, KIF3A, KIF4A, KLHL2, KPNB1, LAMC1, MAP2K1, MAP2K2, MAP3K7, MAPK1, MAPK14, MAPK3, MAPK8, MAPK9, MAPRE1, MCM2, MDM2, MEN1, MMP9, MTOR, NCAPG, NCOA1, NCOA6, NDC80, NEK2, NFKB1, NGF, NRP1, NUP107, NUP153, NUP37, P4HB, PABPC1, PAK2, PEBP1, PES1, PIK3CB, PIK3CD, PIK3R2, PIK3R3, PLCG1, PLCG2, PPL, PPP1CA, PPP1CB, PPP2CA, PPP2R1A, PRKACB, PRKAR2A, PRKAR2B, PRKCA, PRKCD, PRPF3, PSEN1, PSMC1, PSMC2, PSMC5, PTPN6, RAB1A, RAC2, RACGAP1, RBBP4, RBBP5, RBBP7, RELA, RFC4, RHOA, RIGI, RNF2, RPL23A, RPS23, RPS6KB1, RUVBL1, RUVBL2, SH3GL2, SIN3A, SKP1, SLC9A1, SMARCA4, SMARCC1, SMARCD3, SMC1A, SMC3, SNRPA1, SNX2, SOS1, SRC, STAG2, STAT5A, SUZ12, SYK, SYT1, TFDP1, TGFB1, TIMP1, TOP2A, TPM1, TPX2, TRAF2, TRAF6, TUBB4B, UBE2I, VCL, VCP, VEGFA, VHL, WASL, WDR5, ZC3HAV1

Column: 13059_2021_2504_MOESM6_ESM.xlsx-S5-BRCA
Caption: or tumor suppressors across cancers. Similar results were obtained across cancer types (Additional file **6**)  Additional file 6: Table S5. Functional validation and text mining results associated with UMGs across cancer types
Genes (69): AP2M1, AP2S1, BECN1, BIRC5, BUB1B, CASP3, CCNA2, CCNB2, CCND1, CDC16, CDC23, CDH2, CDK1, CEP43, CETN2, CPSF2, CSNK1E, CTNNB1, CXCR4, DSN1, DYNC1LI1, DYNC1LI2, EIF4E, FEN1, FGF2, FZR1, GRB2, HDAC2, IRF7, ITGB3, MAPK14, MAPK9, MAPRE1, MCM2, MDM2, NCAPG, NEK2, NUP37, P4HB, PIK3R2, POLR2E, PPIE, PPP1CA, PPP1CC, PPP2CA, PPP2CB, PRKACB, PRKAR2A, PRKAR2B, PSEN1, PSMC5, RBBP4, RBBP5, RBBP7, RFC4, RNF2, RUVBL1, SF3A2, SKP1, SRC, SYK, SYT1, TFDP1, TGFB1, TRAF2, UBE2I, VAPA, WASL, WDR5

Column: 13059_2021_2504_MOESM6_ESM.xlsx-S5-CESC
Genes (91): ANAPC4, AP2S1, ASH2L, BARD1, BCAR1, BECN1, BTRC, CASP3, CCNA2, CCNB1, CCNB2, CCND1, CDC16, CDC23, CDH1, CDK1, CPSF2, CPSF3, CTBP1, CUL3, CUL5, DSN1, DYNC1I2, DYNC1LI2, EED, EIF4E, EZH2, FEN1, GRB2, HDAC1, HDAC2, HSPA5, IKBKB, IKBKG, IRF3, IRF4, ITGA5, ITGB3, JUP, KAT2B, KEAP1, KIF20A, KIF3A, MAP3K7, MAPK14, MAPK3, MAPRE1, MDM2, MMP9, NCAPG, NEK2, NUP107, NUP133, NUP37, P4HB, PIK3CB, PIK3R3, POLR2E, PPIE, PPP1CA, PPP1CB, PPP1CC, PPP2CA, PPP2CB, PRKACB, PRKAR2A, PRKAR2B, PSEN1, RAB1A, RBBP4, RBBP5, RBBP7, RFC4, RNF2, RPL23A, RUVBL1, RUVBL2, SEC13, SF3A2, SMC3, SNRPA1, SRC, STAT5A, SUZ12, SYK, TGFB1, TPX2, TRAF6, UBE2I, WASL, WDR5

Column: 13059_2021_2504_MOESM6_ESM.xlsx-S5-CHOL
Genes (30): AKT1, CCNB1, CCNB2, CDH1, CREB1, CTNNB1, DYNC1H1, EIF4E, FGF2, HDAC1, ITGA1, ITGB3, LAMC1, MAP3K7, POLR2E, PPP1CA, PPP1CC, PPP2CB, PRKACB, PRKAR2B, PSMC5, RBBP5, RFC4, RHOA, RUVBL1, SMARCA4, TRAF2, TRAF6, TUBB4B, WDR5

Column: 13059_2021_2504_MOESM6_ESM.xlsx-S5-COAD
Genes (83): AP2M1, AP2S1, ASH2L, AURKA, BIRC5, BTRC, BUB1B, C4A, CASP3, CCNA2, CCNB1, CCNB2, CCND1, CDK1, CPSF2, CPSF3, CXCR4, DCN, DYNC1LI1, EDN1, EED, EIF4E, FEN1, FZR1, GDI1, GRB2, HDAC1, HDAC2, HSPA4, HSPA5, IKBKB, IKBKG, IRF4, IRF7, ITGB5, MAP3K7, MAPK14, MAPK3, MAPK9, MAPRE1, MCM2, MDM2, MEN1, NDC80, NEK2, NUP37, P4HB, PIK3CB, PIK3R3, POLR2E, PPIE, PPP1CA, PPP1CB, PPP1CC, PPP2CA, PPP2CB, PRKACB, PRKAR2B, PRKCA, PSEN1, RAB1A, RAC2, RBBP4, RBBP5, RFC4, RHOA, RNF2, RUVBL1, SF3A2, SH3KBP1, SKP1, SRC, SUZ12, SYK, TGFB1, TIMP1, TPX2, TRAF6, UBE2I, VAPA, VCL, VEGFA, WDR5

Column: 13059_2021_2504_MOESM6_ESM.xlsx-S5-ESCA
Genes (72): AP2M1, AP2S1, ASH2L, BIRC5, BMP2, BMP4, CASP3, CCNA2, CCNB1, CCNB2, CCND1, CDH1, CDK1, CDK4, COL1A1, COL4A1, CSNK1E, EDN1, EIF4E, EIF4G1, FEN1, FKBP1A, GRB2, HDAC1, HDAC2, IKBKB, IKBKG, IRF7, ITGA1, ITGAL, ITGB3, JAK2, JUP, KIF20A, MAPK14, MAPK3, MAPK8, MAPK9, MAPRE1, MDM2, MEN1, NEK2, NGF, NRP1, NUP37, PIK3R3, POLR2E, PPP1CA, PPP1CC, PPP2CB, PRKACB, PRKAR2A, PRKAR2B, PRKCA, PSMC5, RBBP4, RBBP5, RNF2, RUVBL1, SEC13, SF3A2, SLC9A1, SMC1A, SMC3, SRC, STAT5A, SYK, TGFB1, TRAF2, VAPA, WASL, WDR5

Column: 13059_2021_2504_MOESM6_ESM.xlsx-S5-HNSC
Genes (67): AP2S1, ASH2L, BIRC5, BTRC, CASP3, CCNA2, CCNB1, CCNB2, CCND1, CDH1, CDK1, DHX15, DYNC1I2, DYNC1LI1, EED, EIF4E, GRB2, HDAC1, HDAC2, HIF1A, IKBKG, IRF7, ITGA1, ITGB5, KIF20A, MAPK14, MAPK9, MAPRE1, MDM2, MMP9, NCAPG, NDC80, NEK2, NUP107, NUP37, PIK3R3, POLR2E, PPP1CA, PPP1CC, PPP2CA, PPP2CB, PRKACB, PRKAR2A, PRKAR2B, PRKCE, PSEN1, RAC2, RBBP4, RBBP5, RNF2, RPL23A, RUVBL1, SEC13, SMC1A, SRC, SUZ12, TFDP1, TGFB1, TPM1, TPX2, TYROBP, UBE2I, VAPA, VEGFA, VHL, WASL, WDR5

Column: 13059_2021_2504_MOESM6_ESM.xlsx-S5-KICH
Genes (44): ANAPC4, ANAPC7, AP2M1, BIRC5, BTRC, BUB1B, CASP3, CCNA2, CCNB1, CCNB2, CDC16, CDC27, CETN2, COL1A2, CSNK1E, DYNC1H1, EGFR, EIF4E, ERBB2, FZR1, GRB2, HDAC1, ILK, ITGA1, ITGA4, ITGAL, JAK2, KAT2B, LAMC1, MAPK3, MAPRE1, MDM2, NCAPG, PNPLA2, PPP1CA, PRKACB, RAB1A, RBBP4, RBBP7, RELA, SKP1, SOS1, TOP2A, WDR5

Column: 13059_2021_2504_MOESM6_ESM.xlsx-S5-KIRC
Genes (54): ACTL6A, ANAPC7, AP2M1, AP2S1, B9D2, BARD1, BIRC5, BMP2, BTRC, CASP8, CCNA2, CCNB1, CDC26, CDK1, CETN2, CTNNB1, CUL2, EIF4E, FEN1, GDI1, GRB2, HDAC1, HDAC2, HGF, HSPA2, ITGB3, KLHL2, MAPRE1, MDM2, MEN1, NCOA1, NEK2, NUP107, P4HB, PLCG2, POLR2E, PPP1CA, PPP1CC, PPP2CB, PRKAR2B, RBBP4, RBBP7, RFC5, RHOA, RPL23A, RUVBL1, SF3A2, SIN3A, SMARCC1, SMARCD3, TOP2A, UBE2I, UPF3B, VCP

Column: 13059_2021_2504_MOESM6_ESM.xlsx-S5-KIRP
Genes (64): AKT1, ANAPC4, AP2B1, AP2M1, AP2S1, AURKA, BIRC5, BTRC, BUB1B, CASP8, CCNA2, CCNB1, CCNB2, CDH1, CDK1, CXCR4, EIF4E, GAPDH, GDI1, GRB2, HDAC1, HDAC2, HGF, HSPA5, ITGB3, MAPK14, MAPRE1, NCAPG, NEK2, NUP107, NUP153, NUP37, P4HB, PLCG1, POLR2E, PPIE, PPP1CC, PPP2CA, PPP2CB, PRKACB, PRKAR2B, PRPF3, RACGAP1, RBBP4, RBBP5, RBBP7, RFC4, RHOA, RNF2, RPS23, RUVBL1, SF3A2, SH3KBP1, SKP1, SMARCD3, SRC, SYK, SYNJ1, TPX2, UBE2I, VAPA, VEGFA, WASL, WDR5

Column: 13059_2021_2504_MOESM6_ESM.xlsx-S5-LIHC
Genes (60): AP2S1, BCAR1, BIRC5, BMP2, BUB1B, C4A, CASP8, CCNA2, CCNB1, CCNB2, CCND1, CDK1, CDK2, CPSF3, CUL3, CUL5, CYP3A4, DCTN1, DYNC1I2, EIF4E, FEN1, GRB2, HDAC1, IKBKG, ITGAX, ITGB1, JUP, KIF4A, KLHL3, KPNB1, MAPK14, MAPK3, MAPRE1, MDM2, MEN1, MMP9, NDC80, NUP107, NUP37, P4HB, PAK2, PIK3R3, PPP1CA, PPP1CC, PPP2CB, PRKACB, PRKAR2A, RBBP7, RHOA, RNF2, RUVBL1, SH3KBP1, SMARCD3, SUZ12, SYK, TIMP1, UBE2I, VAPA, VEGFA, WDR5

Column: 13059_2021_2504_MOESM6_ESM.xlsx-S5-LUAD
Genes (60): BIRC5, BMP2, BMP4, C4A, CASP8, CCNA2, CCNB1, CCNB2, CDH1, CDK1, CETN2, CSNK1E, CXCR4, DCN, DLG1, EIF4E, FGG, GRB2, HDAC1, HSPA5, IKBKG, IRF3, IRF7, ITGB1, ITGB5, KIF15, MAPK14, MAPK3, MAPK9, MAPRE1, MDM2, NCAPG, NDC80, NEK2, NUP37, POLR2E, PPP1CA, PPP1CC, PPP2CB, PRKAR2A, PRKAR2B, PSEN1, RAC2, RBBP4, RBBP5, RBBP7, RHOA, RNF2, SF3A2, SKP1, SRC, STAT5A, SYK, TGFB1, TIMP1, TRAF6, TYROBP, VAPA, VEGFA, WDR5

Column: 13059_2021_2504_MOESM6_ESM.xlsx-S5-LUSC
Genes (79): AGT, AP2M1, AP2S1, BECN1, BIRC5, BMP2, BTRC, C4A, CASP3, CCNA2, CCNB2, CCND1, CDC16, CDH1, CDK1, CDK4, CFP, COL18A1, CPSF3, CSNK1E, CTNNB1, DLG3, DYNC1LI1, EED, EIF4E, FZR1, GDI1, GRB2, HDAC1, HDAC2, IRF7, ITGA5, ITGB5, KPNB1, MAP3K7, MAPK14, MAPK8, MAPK9, MAPRE1, MDM2, NEK2, NGF, NUP37, P4HB, PIK3R3, PLCG1, POLR2E, PPL, PPP1CA, PPP1CC, PPP2CB, PRKACB, PRKAR2A, PRKAR2B, PSEN1, RAC2, RACGAP1, RBBP4, RBBP5, RBBP7, RHOA, RNF2, SEC13, SH3KBP1, SRC, STAT5A, SYK, TGFB1, TIMP1, TOP2A, TPX2, TRAF6, TYROBP, UBE2I, VAPA, VCP, VEGFA, VHL, WDR5

Column: 13059_2021_2504_MOESM6_ESM.xlsx-S5-PRAD
Genes (55): ANAPC7, AP2M1, AP2S1, BTRC, CASP3, CASP8, CCNA2, CCNB2, CCND1, CDC26, CDK1, CREB1, CSNK1E, CXCR4, DLG1, EIF4E, GRB2, HDAC1, HSPA5, IRF7, ITGB3, KAT2B, KIF3A, KIF4A, MAPK14, MDM2, NEK2, P4HB, PIK3R3, POLR2E, PPIE, PPP1CA, PPP1CB, PPP1CC, PPP2CB, PPP2R1A, PRKACB, PRKAR2A, PRKAR2B, RBBP4, RBBP5, RBBP7, RFC4, RNF2, RUVBL1, SEC13, SH3KBP1, SIN3A, SMC1A, SMC3, SRC, STAG2, VEGFA, WASL, WDR5

Column: 13059_2021_2504_MOESM6_ESM.xlsx-S5-READ
Genes (80): AP2M1, AP2S1, ASH2L, BCAR1, BECN1, BIRC5, BMP2, BTRC, BUB1B, CASP3, CCNA2, CCNB1, CCNB2, CCND1, CCT4, CDC27, CDK1, CEP43, COL1A1, CPSF3, CTNNA1, CUL3, CXCR4, EIF4E, EXO1, FEN1, GRB2, HDAC2, HSPA5, IRF7, ITGA1, JAK3, JUP, KEAP1, KIF20A, LAMC1, MAP3K7, MAPK14, MAPRE1, MCM2, MTOR, NCAPG, NCOA1, NDC80, NEK2, NUP37, P4HB, PIK3R3, PLCG1, POLR2E, PPP1CA, PPP1CC, PPP2CA, PPP2CB, PRKACB, PRKAR2A, PRKAR2B, PRKCA, PSEN1, RAB1A, RBBP4, RBBP5, RFC4, RHOA, RIGI, RUVBL1, SF3A2, SH3KBP1, SMC1A, SRC, TGFB1, TIMP1, TPX2, TRAF2, UBE2I, VAPA, VCL, VCP, WASL, WDR5

Column: 13059_2021_2504_MOESM6_ESM.xlsx-S5-STAD
Genes (74): AKT1, AP2M1, AP2S1, BIRC5, BTRC, CASP3, CCNA2, CCNB1, CCNB2, CCND1, CCT4, CDC16, CDK1, CPSF2, CPSF3, CTBP1, CXCR4, DLG4, EDN1, EIF4E, FEN1, GRB2, GTPBP4, HDAC1, HDAC2, HSPA4, HSPA8, IRF3, IRF7, ITGA1, ITGA2, ITGB3, KAT2B, KIF4A, MAPK14, MAPK3, MAPK8, MAPK9, MAPRE1, MDM2, NDC80, NEK2, NUP37, PABPC1, PIK3R3, POLR2E, PPIE, PPP1CA, PPP1CB, PPP1CC, PPP2CA, PPP2CB, PRKACB, PRKAR2A, PRKAR2B, PSEN1, RBBP5, RBBP7, RFC4, RNF2, RPL23A, RUVBL1, SF3A2, SRC, STAT5A, SUZ12, SYK, TGFB1, TIMP1, TRAF2, UBE2I, VAPA, WASL, WDR5

Column: 13059_2021_2504_MOESM6_ESM.xlsx-S5-THCA
Genes (74): AP2M1, ARAF, AURKA, BCAR1, BIRC5, BTRC, CASP8, CCNA2, CCNB1, CDH1, COL1A1, COL4A2, COPA, CSNK1E, CTNNB1, DCN, DCTN1, DYNC1I2, DYNC1LI1, EIF4E, EIF4G1, GOT1, GRB2, HDAC1, HDAC2, ILK, IRF7, ITGA1, ITGA2, ITGA5, ITGAM, ITGB3, ITGB5, JUP, KAT2B, LAMC1, MAP2K1, MAP2K2, MAPK1, MAPK14, MAPK3, MAPK9, MAPRE1, MDM2, MMP9, MTOR, NCOA6, PEBP1, PIK3CB, PIK3CD, PIK3R3, POLR2E, POLR2L, PPP1CA, PPP2CB, PRKACB, PRKAR2B, PRKCD, PRKCE, PSEN1, RAB1A, RBBP5, RBBP7, RELA, RNF2, RPL23A, RPS6KB1, RUVBL1, SH3KBP1, SKP1, TGFB1, WASL, WDR5, ZC3HAV1

Column: 13059_2021_2504_MOESM6_ESM.xlsx-S5-UCEC
Genes (84): AKT1, ANAPC4, ANAPC7, AP2B1, AP2M1, AP2S1, BECN1, BIRC5, BTRC, CASP3, CCNA1, CCNA2, CCNB1, CCNB2, CCT4, CDC23, CDC26, CDC27, CDK1, CETN2, CPSF3, CPSF4, CSNK1E, CSTF3, CTNNA1, CXCR4, DSN1, EED, EIF4E, FEN1, FZR1, GRB2, HDAC1, HDAC2, IKBKG, IRF3, IRF7, KIF20A, MAPK14, MAPK3, MAPK9, MDM2, NDC80, NUP37, P4HB, PES1, PIK3R3, POLR2E, PPIE, PPP1CA, PPP1CC, PPP2CA, PPP2CB, PRKACB, PRKAR2A, PRKAR2B, PRKCA, PSEN1, PSMC1, PSMC2, PSMC3, RAB1A, RBBP4, RBBP5, RFC4, RFC5, RHOA, RNF2, RPL23A, RUVBL1, SEC13, SF3A2, SH3GL2, SKP1, SRC, SYK, TGFB1, TPX2, TRAF2, TRAF6, UBE2I, VAPA, VEGFA, WASL
